Source: Rummagene, which extracts columns of genes from supplementary tables. Genes are given as human symbols even where the study used another organism, and not in the table's order.

Genes (10): F10, ATP5PF, F11, F9, F8, F2, F12, F3, F5, F7
Column: IDRD_28_1927245.nxml--Runs
Caption: per the design, the prepared 15 formulae with 3 center points is represented in **Table 2**  Observed Box–Behnken experimental runs of thymoquinone encapsulated chitosan modified polycaprolactone nanoparticles (THQ-CPLNPs) with their experimental valueF1F2F3F4F5F6F7F8F9F10F11F12F13F14F15

Paper: PMC8158209
